Source: Rummagene, which extracts columns of genes from supplementary tables. Genes are given as human symbols even where the study used another organism, and not in the table's order.

Genes (6): CAT, GAPDH, GPX4, HMOX1, PRDX1, SOD1
Column: main.nxml--Gene
Caption: under different concentrations (0, 5, 50 and 200 nM) of 9-cisRA using sequence-specific primers (**Table 1**)  Details of primers used for quantitative real-time PCRSOD1GPX4CATPRDX1HMOX1GAPDH

Paper: PMC6286416
